Gene lists read by software from the paper's tables and supplementary files (Rummagene). Names were converted to human gene symbols, whatever the organism studied; row order is not kept.

Genes (11): NUDT15, RYR1, CYP2C19, CYP2D6, CYP2B6, DPYD, SLCO1B1, CYP2C9, UGT1A1, TPMT, CYP2C8
Column: 40246_2021_352_MOESM1_ESM.docx-0-Pharmacogene
Caption: for the categorization of a variant according to its effect on protein function (Figure S**1**)  Additional file 1: Figure S1. Annotation features examined as training variables in the machine learning model for the functional assessment of pharmacogenomics variants. These features are ranked according to their suggested interpretational significance from least (bottom) to most important (top). Figure S2. Distribution of PGx variants identified in the WGS data (first case study) that were not processed owing to many missing values. The graph presents the number of PGx variants, by gene, that were not processed any further by the machine learning model, according to the VEP consequence (i.e., 3’ UTR variant, intronic variant, missense variant, splice region variant and synonymous variant). The pharmacogenes are color-coded according to the corresponding PGx group: genes encoding drug metabolizing enzymes or genes encoding drug transporters or other non-metabolizing enzymes. Figure S3. Sequence ontology consequences for the identified PGx variants, as derived from a Greek cohort of 304 individuals with psychiatric disorders (second case study). 343 PGx variants within the pharmacogenes of interest were identified in this cohort. Amongst the consequences are ‘frameshift’, ‘missense’, ‘missense or splice region’, ‘splice region’, ‘start lost’, ‘stop gained’ and ‘synonymous’ variants. Supplementary Table S1. List of the represented pharmacogenes, which were included in the training dataset of the assessed machine learning models (AdaBoost, Multinomial logistic regression, Random Forest, XGBoost). Table S2. Summary of the parameters and metric values for the tree-based models (AdaBoost, Random Forest, XGBoost), as tested in the present study. Parameters denoted with an asterisk (*) were tuned according to the achieved accuracy

Paper: PMC8351412
